Paper: PMC6616551
Source: Rummagene, which extracts columns of genes from supplementary tables. Genes are given as human symbols even where the study used another organism, and not in the table's order.

Column: 41598_2019_Article_46408.nxml--Gene
Caption: the small intestine. P-glycoprotein (Pgp), Breast Cancer Resistance Protein (BCRP), and Multidrug Resistance-associated Protein **2**  Primer sequences used and the name and function of proteins they encodeMDR1ABCG2ABCC2ABCC3CCND1SLC15AGSTA1APOA1TJP1OCLNL19
Genes (8): ABCG2, CCND1, ABCC3, GSTA1, ABCC2, APOA1, OCLN, TJP1
